Paper: PMC9406534
Source: Rummagene, which extracts columns of genes from supplementary tables. Genes are given as human symbols even where the study used another organism, and not in the table's order.

Column: cancers-14-04055.nxml--Protein
Caption: nearly all TNFRSF receptors (TNFRs) with a TRAF binding motif (direct TRAF2 binding, see **Table 1**)  TRAF2 interacting proteinsTNFR2LTβROX40CD40CD27CD304-1BBRANKFn14TACIHVEMNGFRBCMAGITRTROYIL15RIFNαR1LMP1A20AIP1AIMP2APPL1AWP1Bcl10BeclinCaspase-2Caspase-12β-catenincaveolin-1CHIPcIAP1cIAP2CYLDDUSP14DYRK1AEGFREI24eIF4GIEva1FAKFilaminGCKRGpx1GRA15GSTP1-1HGKHoxa1HSP70IKK1IKK2IKKeIRE1I-TRAFJIKKRCLGP2LILRB3LRPPRCMAVSMEKK1MIZMLK3MST1TRIM37NefHCV coreNIP45NSP1Nur77parkinproPTPRN2RET/PTC3RIPK1RIP2RNAseT2RSK2SHP-1SGEFSharpinSIAH-2SMAD4SMURF-2SMYD2SphK1T2BP / TIFATCPTPTPL2/COT1TAK1TBK1TNIKTRADDTRAF1TRAF2TRAF3TRAF4TRIFUBC13USP4USP7USP17UXT-V1VP4WDR62
Genes (67): AIMP2 APPL1 ARHGEF26 BIRC2 CAV1 CD27 CD40 CHUK CYLD DHX58 DUSP14 DYRK1A EGFR EI24 ERN1 GCKR GSTP1 HIVEP3 HSPA1A IKBKB LILRB3 LRPPRC MAP3K1 MAP3K11 MAP4K4 MAVS MST1 NFATC2IP NGFR PDLIM7 PTK2 PTPN2 PTPN6 RIPK1 RPS6KA3 SH2D3A SMAD4 SMYD2 STUB1 TANK TAOK3 TBK1 TICAM1 TNFAIP3 TNFRSF11A TNFRSF13B TNFRSF14 TNFRSF17 TNFRSF18 TNFRSF19 TNFRSF1B TNFRSF4 TNFRSF8 TNIK TRADD TRAF1 TRAF2 TRAF3 TRAF4 TRIM37 UBE2N USP17L2 USP4 USP7 WDR62 ZFAND6 ZMIZ1
